Paper: PMC7709550
Gene lists read by software from the paper's tables and supplementary files (Rummagene). Names were converted to human gene symbols, whatever the organism studied; row order is not kept.

Column: ol-21-01-12320.nxml--Unnamed_1
Caption: TCGA data showed that 19 mRNAs and nine miRNAs were significantly associated with OS (**Table VI**)  Overall survival-related mRNAs and miRNAsRNASUZ12VEGFANOTCH3RUNX3CTNND2EGFRCDK6PMLBHLHE40EGFNOTCH1TNFSF10RUNX1MDM4METIL1BJAG1APCRECKB, miRNAhsa-miR-139-5phsa-miR-142-3phsa-miR-217hsa-miR-324-5phsa-miR-346hsa-miR-590-5phsa-miR-599hsa-miR-615-3phsa-miR-875-5p
Genes (13): BRWD3 KLHL24 DCUN1D4 PEX3 RIMS2 SLC4A7 FAM216A YAF2 MAN1A2 SH3GL3 DGKH SLC4A10 PTPRT

Column: ol-21-01-12320.nxml--A_mRNA
Genes (19): APC RUNX1 JAG1 CTNND2 PML RUNX3 SUZ12 RECK CDK6 NOTCH1 EGFR VEGFA MDM4 TNFSF10 BHLHE40 EGF MET IL1B NOTCH3
